Paper: PMC8778636
Gene lists read by software from the paper's tables and supplementary files (Rummagene). Names were converted to human gene symbols, whatever the organism studied; row order is not kept.

Column: CTM2-12-e698-s006.xlsx-Sheet1-Name
Caption: Table S5  Click here for additional data file
Genes (50): PENK, JAK1, SSTR1, NR1D2, HOXA3, PDE1C, CLEC18B, BMX, CYB5R2, FOXJ2, NR2F2, AMPD3, SLIT3, SLC43A2, ID4, C4BPB, IHH, LRRC3, RALB, P3H2, CLDND1, CRBN, LRRC36, C20orf202, ARHGAP31, MYRF, EFEMP1, SLC23A2, C6orf120, CA2, TXNDC11, CHGB, LRCH1, FRAS1, GAB2, CAPRIN2, CD36, TNR, EMCN, TGFBR2, GYG2, TBC1D15, SH3GL2, WIF1, GPRC5B, PTPRR, RPAP3, C1orf115, L3MBTL1, ELAPOR2

Column: CTM2-12-e698-s002.xlsx-Sheet1-Gene
Caption: GAB2 and TGFBR2 were the core genes in immunity biological processes (Figure 3B–D; Tables **S5**)  Table S4  Click here for additional data file
Genes (25): XAGE1A, MSX1, SH3GL2, FZD10, PLCXD2, AZU1, GYG2, L3MBTL1, PTPRR, FAM124B, MYRF, GP9, MYBPH, XAGE1B, HPD, TNNC2, FRAS1, CHI3L1, IHH, ELANE, CYB5R2, ID4, CCDC178, CEACAM8, LY6D
